Paper: PMC12627134
Source: Rummagene, which extracts columns of genes from supplementary tables. Genes are given as human symbols even where the study used another organism, and not in the table's order.

Column: 10620_2025_Article_9152.nxml-Table_1-Gene
Genes (76): MARCO, S100A8, ENO2, AMHR2, IGFBP3, ALDOA, EFNA3, IL1B, GLP2R, BHLHE40, CCL3, FABP6, PLXNA3, CCL20, S100A11, S100A6, PGF, NR0B1, HK2, CACYBP, PLXNA1, ADORA2B, CD320, TES, SEMA3G, OXTR, PTHLH, MMP9, FPR2, HTR3A, ANKZF1, FCGR2B, SHC1, IKBKE, KITLG, TMSB10, ZFP36, S100A2, PLAC8, SLC2A1, TNFRSF11A, SEMA3A, PPFIA4, JUN, HSP90AB1, SPP1, APOBEC3A, PTGS2, LOX, CCR1, TNFSF9, PFKP, MMP12, FOS, DPYSL4, IL11, SRC, SERPINE1, KIF5A, HRAS, IRF3, NR6A1, ANXA2, FABP5, ADM, CCL26, S100A10, STC2, DDIT3, NDRG1, CKLF, KDELR3, ZC3HAV1L, NEDD4L, SLC6A6, NFIL3

Column: 10620_2025_9152_MOESM9_ESM.xlsx-Sheet1-Unnamed_0
Genes (7): DPYSL4, ADM, SPP1, SERPINE1, IGFBP3, NR0B1, SLC2A1
